Paper: PMC8576931
Gene lists read by software from the paper's tables and supplementary files (Rummagene). Names were converted to human gene symbols, whatever the organism studied; row order is not kept.

Column: 13046_2021_2110_MOESM2_ESM.docx-0-Table_S2_Primer_sequences_used_in_real-time_RT-PCR_and_ChIP
Caption: specific for hsa-miR-378a-3p and hsa-miR-378a-5p were designed and synthesized by RiboBio (Guangzhou, China). Table **S2**  Additional file 2 : Table S2. Sequences of primers used for qRT-PCR and ChIP
Genes (5): DNMT1, DNMT3A, DNMT3B, GAPDH, TRAF1
